Paper: PMC10113250
Source: Rummagene, which extracts columns of genes from supplementary tables. Genes are given as human symbols even where the study used another organism, and not in the table's order.

Column: 41467_2023_37806_MOESM10_ESM.xlsx-Antibodies-Probe_label
Caption: Bold font indicates two-sided p < 0.05. Source data are given in Supplementary Data **7**  Supplementary Data 7
Genes (34): ARG1, BCL2, CD14, CD163, CD27, CD274, CD276, CD34, CD4, CD40, CD44, CD68, CD80, CD8A, CEACAM8, CTLA4, ESR1, FOXP3, GAPDH, GZMB, HAVCR2, ICOS, IDO1, IL7R, LAG3, NCAM1, PDCD1LG2, PTEN, PTPRC, S100B, SMN1, STING1, TNFRSF18, VSIR

Column: 41467_2023_Article_37806.nxml--Protein
Caption: PD-L1 was associated with better outcomes in the Mayo Clinic TNBC TMA cohort (Table **3**)  Cox hazard ratios (HRs) for recurrence in Mayo Clinic TNBC_TMA samplesB2MCD11cCD20CD40CD56GZMBHLA-DRICOSIDO1PD-L1PD-L2
Genes (8): B2M, CD274, CD40, GZMB, ICOS, IDO1, NCAM1, PDCD1LG2

Column: 41467_2023_37806_MOESM6_ESM.xlsx-Average_Counts_All_Segments-Protein
Caption: (N = 22) or did not recur (N = 22). Median follow-up time was 2.**3**  Supplementary Data 3
Genes (20): CD274, CD276, CD4, CD40, CD44, CD68, CD8A, CTLA4, GZMB, HAVCR2, ICOS, IDO1, IL7R, NCAM1, PDCD1LG2, PTPRC, SMN1, STING1, TGFB1, VSIR

Column: 41467_2023_37806_MOESM4_ESM.xlsx-Antibodies-4-1BB_CD137
Caption: (range 0.2–8.3 years) in the patients that recurred (recurrence-free survival (RFS) = NO) and **1**  Supplementary Data 1
Genes (28): ARG1, CD27, CD274, CD276, CD4, CD40, CD40LG, CD44, CD68, CD80, CD86, CD8A, CTLA4, GAPDH, GZMB, HAVCR2, ICOS, IDO1, IL7R, LAG3, NCAM1, PDCD1LG2, PTPRC, SMN1, STING1, TGFB1, TNFRSF18, VSIR

Column: 41467_2023_37806_MOESM4_ESM.xlsx-Differential_Expression-Protein
Caption: (range 0.2–8.3 years) in the patients that recurred (recurrence-free survival (RFS) = NO) and **1**  Supplementary Data 1
Genes (16): CD4, CD40, CD44, CD68, CD8A, CTLA4, GZMB, ICOS, IDO1, IL7R, NCAM1, PTPRC, SMN1, STING1, TGFB1, VSIR

Column: 41467_2023_37806_MOESM9_ESM.xlsx-Sup_Figs_1-5_FinXX-SupFig1; 41467_2023_37806_MOESM9_ESM.xlsx-Sup_Figs_1-5_FinXX-SupFig2; 41467_2023_37806_MOESM9_ESM.xlsx-Sup_Figs_1-5_FinXX-SupFig3; 41467_2023_37806_MOESM9_ESM.xlsx-Sup_Figs_1-5_FinXX-SupFig4; 41467_2023_37806_MOESM9_ESM.xlsx-Sup_Figs_1-5_FinXX-SupFig5
Caption: samples. HLA-DR was more abundant in the stroma (Supplementary Fig. 1 and Supplementary Data **6**)  Supplementary Data 6
Genes (17): B2M, CD4, CD40, CD44, CD68, CD8A, CTLA4, GZMB, ICOS, IDO1, IL7R, NCAM1, PTPRC, SMN1, STING1, TGFB1, VSIR

Column: 41467_2023_37806_MOESM9_ESM.xlsx-Sup_Figs_9-11_TNBC_TMA-SupFig9; 41467_2023_37806_MOESM9_ESM.xlsx-Sup_Figs_9-11_TNBC_TMA-SupFig10; 41467_2023_37806_MOESM9_ESM.xlsx-Sup_Figs_9-11_TNBC_TMA-SupFig11
Caption: samples. HLA-DR was more abundant in the stroma (Supplementary Fig. 1 and Supplementary Data **6**)  Supplementary Data 6
Genes (16): B2M, CD4, CD40, CD44, CD68, CD8A, CTLA4, GZMB, ICOS, IDO1, IL7R, NCAM1, PTPRC, SMN1, STING1, VSIR
